Gene lists read by software from the paper's tables and supplementary files (Rummagene). Names were converted to human gene symbols, whatever the organism studied; row order is not kept.

Genes (6): DIO2, DIO3, UBA7, CENPX, ACKR2, MAB21L3
Column: main.nxml--Unnamed_0
Caption: 4 represents the combination candidate mixture set, and its areal distributions are listed in **Table 3**  Multiple background mixture (MBM): Label and areal proportion (%) (Adapted from C. V. S. S. Manohar Kumar, S. S. Jha, R. R. Nidamanuri, V. K. Dadhwal, Benchmark studies on pixel-level spectral unmixing of multi-resolution hyperspectral imagery. International Journal of Remote Sensing, 43 (2022) 1451-1484. doi: 10.1080/01431161.2022.2040755)MixtureD1D2D3D4D5D6D7D8D9D10

Paper: PMC9189777
